Source: Rummagene, which extracts columns of genes from supplementary tables. Genes are given as human symbols even where the study used another organism, and not in the table's order.

Genes (7): ACTB, B2M, GUSB, HPRT1, PGK1, PPIA, RPS18
Column: BMRI2022-9125242.pdf-11-stability

Genes (8): ACTB, B2M, GAPDH, GUSB, HPRT1, PGK1, PPIA, RPS18
Column: BMRI2022-9125242.nxml--Cancer_esophageal_tissues; BMRI2022-9125242.nxml--Unnamed_5; BMRI2022-9125242.nxml--Stability_ranking
Caption: study, the expression stability ranking was obtained by the size of std dev [±CP] (**Table 2**)  Evaluation of the expression stability of the eight candidate internal reference genes by BestKeeper1RPS18ATCBPGK1GUSBB2MHPRT1GAPDHACTBPPIA

Genes (7): B2M, GAPDH, GUSB, HPRT1, PGK1, PPIA, RPS18
Column: BMRI2022-9125242.nxml--All_esophageal_tissues

Paper: PMC9711964
